Paper: PMC11706958
Gene lists read by software from the paper's tables and supplementary files (Rummagene). Names were converted to human gene symbols, whatever the organism studied; row order is not kept.

Column: 41746_2024_1417_MOESM1_ESM.pdf-1-S17
Genes (13): FAU, HTR1E, RPS18, RPS19, RPS20, RPS21, RPS23, RPS24, RPS25, RPS26, RPS27, RPS28, RPS29
